Paper: PMC11847877
Source: Rummagene, which extracts columns of genes from supplementary tables. Genes are given as human symbols even where the study used another organism, and not in the table's order.

Column: Table1.docx-5-gene
Genes (287): GSTA2, CYP4B1, C11orf97, HOXB13, NCCRP1, BCL2L10, CNMD, GLB1L3, LRRC38, HOXA1, GAS2L2, MAGEC1, CFAP65, GSTA3, CTSV, FCER2, C6, S100A7, WNT7A, KCNH6, FGF19, ADH1B, PADI3, RAB3B, REG4, KRT81, CLDN8, SPMIP6, DKK1, IL22RA1, CIDEC, PDX1, SCGB3A1, LGI3, ARHGEF4, LRRK2, TNS4, RSPO3, TOGARAM2, PPP2R2C, BNC1, NKX2-3, DNER, POPDC3, IGF2, SACK1A, DYNLRB2, ADAMTS8, ALKAL2, INHA, SCGB3A2, TCN1, HHIP, KYNU, SLC25A21, CGA, KLK6, GJB5, CCDC17, ITGA6, FOSL1, CPS1, PTGES, ANLN, LGALS7B, HOXC12, HHATL, SFRP5, SCGB1A1, SFTPD, KRT17, HTR1D, GNG4, ADH1C, ELF5, AKAP12, INSL4, SERPINB3, CD36, LAMA3, RIIAD1, F11, ANXA13, GGTLC1, TRIM15, CAMP, TEKT1, CRYM, ECT2L, BMX, SERPINB7, CALB2, PGC, APCDD1L, RAET1G, BMAL2, KCNF1, CFAP73, DCDC2B, TTLL10, KRT6A, NTSR1, VEGFD, TRIM31, KRT83, ZDHHC11B, CDA, GJB3, FGA, SLC10A2, CACNA2D2, GDA, CYP2F1, CDHR4, CIBAR2, OPN3, LRRC66, EXO1, DNAAF6, CFAP95, PSCA, CLDN6, LAMC2, TSPAN19, TBXT, SLC16A1, LRRC71, IRX6, SPINK5, PLA2G4F, FCER1A, DLEC1, E2F7, TREML2, DNASE1L3, CLC, ADGRF4, ADH7, SFTPC, CXCL5, FGB, IGF2BP1, SLC15A1, SERPIND1, IRX1, RASGRF1, CLEC4F, SBK3, ERVMER34-1, FURIN, PCDHB8, CELF3, AZU1, MSTN, SPAG8, NTRK2, TNFSF11, GJB4, CGB5, RHCG, IL11, KRT14, RTN4RL1, LHFPL3, DNAI2, MFAP5, MACROD2, CYP2A6, SFTPA2, FSCN1, DMBT1, S100P, INMT, TENM3, IL20RB, AFF2, TUBAL3, CAPN3, DTHD1, DNAI1, HOXA10, CYP24A1, PLA2G1B, CRABP1, CDHR2, BHMT, PLA2G3, MMP3, IL1R2, CFAP100, PRR20G, FBN2, EYA4, ARL14, SNAI2, DRC5, STC1, MYEOV, GDF10, B4GALNT2, SACK1B, GSTA1, TUBA4B, PDE10A, RNF186, CA4, ACTL8, COL22A1, DNAH12, IGF2BP3, L1CAM, SLC2A1, PTHLH, IGFBP1, HMGA2, TMEM213, RHOV, HOATZ, COL7A1, CIMIP1, FLNC, VWA3A, SPMIP8, DNAH9, MUC2, FOXI1, SUSD2, PVALB, SLC6A4, PCSK1, DEFB1, HAPLN1, C6orf118, C1QL2, SCGB2A1, PKP2, CMKLR2, SOX15, LRRC36, PRSS3, C22orf15, DYNLT5, VEGFC, EFNA2, LYPD3, SPINK13, CHGB, PAX8, C1orf87, RGS4, AFP, NPTX2, SLC16A11, APOBEC1, MMP10, SERPINB5, SPOCK1, MGAT5B, CTSG, F2RL2, TRIM29, ERICH3, SYNDIG1L, NWD1, BTBD16, AGTR2, SFTPA1, ZBBX, AKAP14, LRRC18, C16orf89, PI3, LOXL2, AGER, FAM216B, CASP14, SLC46A2, TESMIN, CRYBG2, CFAP52, MARCHF4, MS4A2, SERPINB4, GNMT, BTNL9, CCDC60, DNAAF1
